Gene lists read by software from the paper's tables and supplementary files (Rummagene). Names were converted to human gene symbols, whatever the organism studied; row order is not kept.

Genes (25): ACAP1 ADGRG6 ALOX12 ANKRD33 B4GALNT2 BCAN CERS3 CMYA5 ERAS FSIP2 GDF15 GNMT HOXB6 KCNJ15 KDM2B LDLRAD4 MAJIN PIWIL1 PIWIL2 RADIL RRAD SMG6 SPMAP1 STC1 VSIG2
Column: 41467_2025_Article_57288.nxml-Table_1-Nearest_genes

Genes (26): ADPRHL1 ALDH1A3 ALOX12 BHMT2 CDH5 CLDN14 COL7A1 ELMO3 FUT2 GAS7 GCSAML GLRX3 GNMT GSDMD H3C6 KCNG2 KCNH2 KRT27 MKRN3 NBL1 NGFR PARVG POMGNT1 PON3 RELB RGMA
Column: 41467_2025_Article_57288.nxml-Table_2-Nearest_genes

Genes (83): AGRP AXL AZU1 CA5A CCL11 CCL15 CCL19 CCL23 CCL24 CCL25 CCL3 CD244 CD28 CD6 CD83 CDCP1 CDSN CEACAM8 CHI3L1 CLEC4A CLEC4C CLEC4D CNTN1 COL1A1 CXCL1 CXCL16 CXCL6 EGLN1 FABP2 FXYD5 GRN HAO1 HCLS1 HGF HNMT IFNG IGFBP7 IL12B IL12RB1 IL18 IL33 IL6 IL7 ITGA6 KLK6 KLRD1 LAG3 LAMP3 LIFR LILRB4 MMP12 MMP2 MMP9 MPO NCR1 NRTN OSM PAPPA PECAM1 PGLYRP1 PI3 PLXNA4 PPP1R9B PRDX3 PRSS27 PRTN3 PSIP1 PTX3 RETN SH2B3 SH2D1A SLAMF7 SPON1 SPRY2 TANK TGFA TIMP4 TNF TNFRSF10C TNFSF14 VEGFD XCL1 ZBTB16
Column: 41467_2025_57288_MOESM3_ESM.xlsx-Supplementary_Data_7-Unnamed_7; 41467_2025_57288_MOESM3_ESM.xlsx-Supplementary_Data_8-Unnamed_1

Genes (88): AGRP AXL AZU1 CA5A CCL11 CCL15 CCL19 CCL23 CCL24 CCL25 CCL3 CD244 CD28 CD6 CD83 CDCP1 CDSN CEACAM8 CHI3L1 CLEC4A CLEC4C CLEC4D CNTN1 COL1A1 CXCL1 CXCL16 CXCL6 EGLN1 FABP2 FGF23 FLT3LG FXYD5 GRN HAO1 HCLS1 HGF HNMT IFNG IGFBP7 IL12B IL12RB1 IL18 IL18BP IL2RA IL33 IL6 IL7 ITGA6 KLK6 KLRD1 LAG3 LAMP3 LIFR LILRB4 MMP1 MMP12 MMP2 MMP9 MPO NCR1 OSM PAPPA PECAM1 PGLYRP1 PI3 PLAU PLXNA4 PPP1R9B PRDX3 PRSS27 PRTN3 PSIP1 PTX3 RETN SH2B3 SH2D1A SLAMF7 SPON1 SPRY2 TANK TGFA TIMP4 TNF TNFRSF10C TNFSF14 VEGFD XCL1 ZBTB16
Column: 41467_2025_57288_MOESM3_ESM.xlsx-Supplementary_Data_10-Unnamed_1

Genes (46): ACAP1 ADGRG6 ADPRHL1 ALDH1A3 ALOX12 ANKRD33 B4GALNT2 BCAN BHMT2 CDH5 CERS3 CLDN14 CMYA5 COL7A1 ELMO3 ERAS FSIP2 FUT2 GAS7 GCSAML GDF15 GLRX3 GNMT GSDMD H3C6 HOXB6 KCNG2 KCNH2 KCNJ15 KDM2B KRT27 MKRN3 NBL1 NGFR PARVG PIWIL1 PIWIL2 POMGNT1 RADIL RELB RGMA RRAD SMG6 SPMAP1 STC1 VSIG2
Column: 41467_2025_57288_MOESM3_ESM.xlsx-Supplementary_Data_13-Unnamed_2

Paper: PMC11997043
